Paper: PMC12580880 (part 14 of 20)
Source: Rummagene, which extracts columns of genes from supplementary tables. Genes are given as human symbols even where the study used another organism, and not in the table's order.

Column: CAS-116-3066-s010.xlsx-Brain_down-Brain_M_708
Genes (73): AHSA1 ALKBH5 ARG2 ATG101 B4GALT3 BANP BCO2 C17orf67 C9orf40 CACYBP CC2D2B CCIN CCT2 CCT3 CCT4 CCT5 CCT7 CIMIP2C CKS2 CLPTM1L CSNK2A2 DDIT3 DEDD2 DNAJA1 DNAJB6 DNAJC25-GNG10 EIF1AD EIF1B EMC3 ENGASE FAM204A FKBP4 FSIP2 HSP90AA1 HSP90AB1 HSPA4 HSPA8 HSPB9 HYOU1 JMJD6 MED4 MRPS6 MT-CO3 NOP16 NPC1L1 NUDT9 NUP62 PHF23 PIGB PPA2 PPID PYGO2 RAB39A RBM14 RCC1 SDF2 SIAH2 SIN3A SIRT7 SMG7 SPINDOC SPR STIP1 TNPO3 TRAF2 TRIM16 WDCP WDR4 WNT11 YARS2 YIPF1 ZNF473 ZSCAN31

Column: CAS-116-3066-s010.xlsx-Brain_down-Brain_M_727
Genes (24): ADCY1 AP2B1 ARHGEF9 ASMT BCAS4 CACNG2 CDS2 CELF6 CYFIP2 DBNDD1 EXOC4 ITPR1 KALRN KCNQ3 MAPK10 NOX4 PCDHB15 PRKN PTPRN2 RIMS3 SEPTIN3 SPMAP2 UNC13A UNC80

Column: CAS-116-3066-s010.xlsx-Brain_down-Brain_M_77
Genes (60): BCL2L2 C16orf46 CTCF EIF4ENIF1 EIF4G3 EML1 ENSA ERC1 ERG28 FAM168B FBXO45 FYRD1 GNL1 GOLGA2 HABP4 HECA IMP4 INIP ITGB1BP1 JAKMIP2 MFN2 MPRIP NFE2L1 NSD2 OAZ2 OSBPL1A PAFAH1B2 PHF14 PINK1 PPFIBP1 PPP1R21 QTMAN RABEP1 RALBP1 RGP1 RNF39 RPRD1A SAP30L SENP2 SERINC3 SH3PXD2A SLC29A3 SNX12 STEEP1 TAF13 TRIM44 TRMT2B TTLL11 TXNL1 UPF2 VAPB WAC WBP11 ZBTB35 ZFP30 ZNF20 ZNF429 ZNF566 ZNF707 ZRANB1

Column: CAS-116-3066-s010.xlsx-Brain_down-Brain_M_928
Genes (13): ATF4 BUD31 DDX50 EIF1 EIF2S2 GDI2 HTATIP2 LURAP1L RFC2 RNF7 RPL39L TLL2 UBE2F

Column: CAS-116-3066-s010.xlsx-Brain_down-Brain_M_95
Genes (64): ADAR ADPGK AFG2B AHCY ALAS1 APOL2 BTN2A1 C2CD4A CCL8 CD274 CDC123 CDCP1 CLP1 CTNNBL1 CTSB DDX19A DHRS2 GLRX GTPBP2 HEXB IFNGR2 JAK3 KARS1 LGMN LSG1 MLX NANS NIP7 NLRC4 OSER1 PET117 PGD PNO1 PSMC1 PSMD7 PTPN2 PTX3 RNF19B RTCB SEC24D SEPHS2 SF3A3 SF3B3 SLC25A19 SND1 SNIP1 SOD2 SPATS2L STN1 TNFAIP2 TRAPPC2B TRAPPC4 TRIM69 TXNRD1 UAP1 UBD UBE2C USP39 VCP WARS1 WTAP XRCC6 ZNF436 ZNF622

Column: CAS-116-3066-s010.xlsx-Testis_up-Testis_M_1041
Genes (13): ADA ADCY3 COQ8A CYGB IL16 MYZAP PLEKHF1 RAB34 RBPMS RILPL2 SNN STAT5A TSKU

Column: CAS-116-3066-s010.xlsx-Testis_up-Testis_M_1218
Genes (50): ABTB3 AMER1 ANKH ANTXR1 AOC3 CAP2 CCDC3 CCND2 CLMP CMKLR1 COL8A2 CTDSPL DPYSL3 DSTN EDNRA ENG EXTL1 FBXL7 FHL2 FZD2 GALNT10 HHIP HTRA1 IGFBP7 ITGA9 JDP2 KANK2 KLF12 LTBP1 MATN2 MEOX1 MRI1 MSRB3 MYH11 MYLK NLGN3 NXPH3 PDE5A PDGFRB PDLIM2 PLK5 SFRP4 SLC29A1 SYTL2 TENM2 THSD4 TMEM200A TSHZ1 TSHZ3 WNT2B

Column: CAS-116-3066-s010.xlsx-Testis_up-Testis_M_1290
Genes (20): ALDH1L1 ARHGAP10 ARHGAP6 BMP2 BMX GSN KCNB1 LAMA2 MFAP5 NID1 PDGFRA PKD2 SPARCL1 SPP1 TCEAL1 TCEAL3 TCEAL4 THBD TIMP3 TSPAN7

Column: CAS-116-3066-s010.xlsx-Testis_up-Testis_M_17
Genes (229): ADAM28 ADAP2 ADRB2 AIF1 ALAS2 ALOX5 ALOX5AP AOAH APBB1IP APOBEC3A ARHGDIB ARL4C BASP1 BRD4 BTK C11orf21 C1QA C1QB C1QC C1orf162 C2 C3AR1 C5AR1 CASS4 CCL19 CCL3 CCL5 CCR1 CCR2 CCR5 CD163 CD209 CD247 CD27 CD28 CD300A CD300C CD33 CD3D CD3E CD52 CD53 CD68 CD69 CD7 CD74 CD8A CD8B CD96 CEACAM4 CIITA CLEC4E CLEC4G CLEC7A CMA1 CORO1A CPA3 CR1 CRYBB1 CSF1R CSF2RA CSF3R CST7 CSTA CTSG CTSS CXCR1 CXCR4 CXCR6 CYBA CYBB CYSLTR1 CYTH4 DAPP1 DEFA1 DEFA1B DENND1C DOK2 EVI2A EVI2B F13A1 FCER1A FCER1G FCGR2A FCGR2B FCGR2C FCGR3A FCGR3B FCN1 FERMT3 FGD2 FOLR2 FOXK2 FPR1 GAPT GGT5 GGTA1 GIMAP1-GIMAP5 GPNMB GPR174 GPR183 GPR34 GPR88 GPSM3 GZMA GZMB GZMH GZMK HAMP HBA1 HBA2 HBB HBD HCK HCLS1 HCST HLA-DMA HLA-DMB HLA-DOA HLA-DPA1 HLA-DPB1 HLA-DRA HPGDS IFI30 IGSF6 IL10RA IL1R2 IL2RG IRF5 ITGA4 ITGAL ITGAM ITGB2 ITGB7 JAML KRT222 LAMB1 LAPTM5 LCK LCP2 LILRA1 LILRA5 LILRA6 LILRB3 LILRB4 LILRB5 LST1 LY9 LYZ MAS1L MPEG1 MS4A2 MS4A4A MS4A4E MS4A6A MS4A7 MSR1 MYO1F NCF1 NCF4 NKG7 NRROS OLFM1 P2RY10 P2RY13 P2RY14 PLEK POM121 POM121C PRF1 PTPRC PTPRO PYHIN1 RAC2 RASGRP4 RENBP RGS1 RGS13 RHEX RNASE2 RNASE6 S100A12 S100A9 SAMSN1 SASH3 SCIMP SFRP2 SH2D1A SIGLEC1 SIGLEC10 SIGLEC6 SIGLEC7 SIRPB2 SLA SLAMF7 SLAMF8 SLC11A1 SLCO2B1 SLFN12L SLFN13 SNX20 SPI1 SPN STAB1 TASL TBXAS1 THEMIS TIPE2 TLR1 TLR2 TLR6 TLR7 TLR8 TMC8 TMEM100 TMEM150B TMEM154 TMSB4X TNFSF8 TPSAB1 TPSB2 TPSD1 TREM2 TYROBP VENTX VNN2 VSIG4 WAS ZBP1

Column: CAS-116-3066-s010.xlsx-Testis_up-Testis_M_309
Genes (96): ACADL ACSM3 ACVR1C ADI1 AFF1 AFF2 AFMID AGRP AGTR1 ALDH1L1 ANG ANGPTL4 ANPEP ANTXR2 ANXA6 ARHGAP10 ARHGAP6 ARMCX6 ARRDC2 ASIP ATP1A2 BDH1 BEX3 BMP2 BMX BTNL9 CCBE1 CHST7 CITED2 CORO6 CPM CYP4B1 DAPK1 DENND3 DNAJC9 EMILIN3 FIBIN FKBP5 FZD4 GSN HIF3A HIPK2 HOMER2 IGFBP5 INSYN2B IRS2 KCNB1 LAMA2 LCN10 LCN6 LMO3 MAMDC2 MFAP5 MGST3 NID1 NIPSNAP1 PAG1 PCCA PDGFRA PDK4 PIK3R1 PKD2 PLEKHH2 PRLR PRPS2 RAPGEF2 SAMHD1 SCGN SCN7A SFXN2 SHISA6 SLC16A12 SLC38A11 SLC51A SLIT2 SLITRK4 SPARCL1 SPINK13 SPP1 ST3GAL1 TCEAL1 TCEAL3 TCEAL4 THBD TIMP3 TIMP4 TLDC2 TMEM132C TMEM268 TMT1A TSC22D3 TSPAN7 TXNIP UBE2QL1 VWA5B2 ZBTB8A

Column: CAS-116-3066-s010.xlsx-Testis_up-Testis_M_487
Genes (13): CSRP1 FLNA FN1 MCAM MYL6 MYL9 MYO1D OR51E2 PLP2 SORBS1 TAGLN TGFB1 TPM2

Column: CAS-116-3066-s010.xlsx-Testis_up-Testis_M_712
Genes (118): ABTB3 ACP5 ACTA2 AHNAK AIF1L AKR1C1 AKR1C3 AMER1 ANKH ANTXR1 AOC3 ARRB1 B4GALNT1 CAP2 CAVIN1 CBR3 CCDC3 CCL21 CCN5 CCND1 CCND2 CLEC12A CLMP CMKLR1 COL4A5 COL4A6 COL8A2 CTDSPL CYS1 DAB1 DPYSL3 DSTN EDNRA EHD2 ENG ENPP6 EXTL1 F10 FBXL7 FGF10 FHL2 FZD2 GALNT10 GASK1A HHIP HS3ST1 HTRA1 IGFBP7 ITGA9 JDP2 KANK2 KCNMB1 KLF12 LAMC3 LDB2 LMOD1 LPCAT2 LTBP1 LTBP2 MARVELD1 MATN2 MEOX1 MFAP4 MGLL MRI1 MSRB3 MYH11 MYLK MYOZ1 NEXN NLGN3 NXPH3 OPHN1 PDE5A PDGFRB PDLIM2 PDLIM7 PIGX PLA2R1 PLK5 PNMA8B POGLUT2 PRELP PROK1 PTGDS PTPRK PYCARD RPP25 S100A4 S100A6 SARDH SEPTIN11 SFRP4 SLC1A7 SLC29A1 SMOC2 SPON1 SRPRB SYTL2 TENM2 TFF3 THSD4 TMEM200A TMEM204 TMEM37 TMEM98 TNFSF12 TNS1 TPM1 TRAF5 TSHZ1 TSHZ3 TWIST2 UAP1L1 WNT2B WNT4 ZNF575 ZNF835

Column: CAS-116-3066-s010.xlsx-Testis_up-Testis_M_853
Genes (36): ACSM3 ADI1 ALDH1L1 ANTXR2 ARHGAP10 ARHGAP6 BDH1 BMP2 BMX CITED2 CYP4B1 DAPK1 DNAJC9 FZD4 GSN HIPK2 IRS2 KCNB1 LAMA2 MFAP5 NID1 PDGFRA PIK3R1 PKD2 RAPGEF2 SCN7A SFXN2 SPARCL1 SPP1 TCEAL1 TCEAL3 TCEAL4 THBD TIMP3 TSPAN7 ZBTB8A

Column: CAS-116-3066-s010.xlsx-Testis_down-Testis_M_1481
Genes (20): AKTIP ARHGAP35 CCDC91 CCNY DHX57 DNAJC18 GARIN1A LRRC8B PCLAF PDZD8 PSMA6 RAI14 RASSF8 RFFL RGS22 RNF168 TFAM TTBK2 YY1AP1 ZNF382

Column: CAS-116-3066-s010.xlsx-Testis_down-Testis_M_1484
Genes (18): CCDC192 CLXN CNTN4 CPS1 ERICH6B FHDC1 GOLGA6L10 GPR85 GUCA1C IL7 IQGAP2 MGAT4C OLAH SCN3A SOSTDC1 SPATA6L STAT4 VASH2

Column: CAS-116-3066-s010.xlsx-Blood_up-Blood_M_1172
Genes (14): CCL4 CLIC3 COLQ DLG5 GZMB KIR3DL2 LGR6 LRFN2 NCAM1 PDGFD PDGFRB PRF1 S1PR5 SPON2

Column: CAS-116-3066-s010.xlsx-Blood_up-Blood_M_149
Genes (9): ADM CEBPB IER2 JMJD6 JUNB KLF2 NLRP3 RAB20 ZFP36

Column: CAS-116-3066-s010.xlsx-Blood_up-Blood_M_474
Genes (27): ACVRL1 ADAP2 CCDC149 CD14 CD300C CD68 COL8A2 CTSB FAM20C FBP1 FCN1 GKAP1 HMOX1 IFI30 LGALS9 LILRB4 MARCO MTHFR NPC2 PLA2G15 PNKD PPP1R3G SH3TC1 SIDT2 SMCO4 SYNGR2 TAGLN

Column: CAS-116-3066-s010.xlsx-Blood_up-Blood_M_643
Genes (24): ACTN4 ATF7IP BRD3 CCNK CMIP DIAPH1 DOCK2 DOP1B FAM193A FNBP1 LAMP1 MED12 MSN MYH9 NRDE2 NSD1 NUCB1 PDCD2 POM121C PRRC2C RPRD2 SH3KBP1 TMPPE TRMT10C

Column: CAS-116-3066-s010.xlsx-Blood_up-Blood_M_97
Genes (225): ACVRL1 ADA2 ADAP2 ADPRH AHNAK AIMP2 AMZ2 ANAPC16 ANKRD34A ANXA2 ARHGAP22 ARHGAP31 ARHGEF10L ARMCX4 ARRB1 ASPHD2 ATPAF2 BACE1 CAMK1 CAPN2 CAVIN3 CCDC149 CD101 CD14 CD151 CD180 CD300C CD300E CD36 CD68 CD86 CEACAM19 CFD CLCN5 CLEC10A CMKLR1 COL8A2 COMT CORO1B CPAMD8 CPVL CRACDL CSF1R CST3 CTIF CTSB CTTNBP2 CYBB CYFIP1 CYP2S1 DAGLA DAPK1 DCSTAMP DIAPH2 DLG4 DLGAP3 DNAJC27 DPYSL2 DUSP3 DUSP7 EHD4 EPB41L3 EPHB2 EPS8 FAM110A FAM20C FBP1 FCN1 FGD2 FPR3 FUCA1 FUCA2 FXYD6 FZD1 G6PC3 GAS6 GFRA2 GKAP1 GNA15 GPBAR1 GPR162 GPR35 GRAMD4 GRK3 HMOX1 HTR7 HUS1 IFI30 IGLON5 IQSEC2 IRF5 IRF8 KCNC3 KCNMB1 KCTD15 KIFC3 KLF11 KLF4 KYNU LAP3 LFNG LGALS9 LILRB1 LILRB4 LIPA LRP1 MAFB MAP3K6 MAPK7 MARCO MED26 METRNL MIER2 MMP17 MPEG1 MPP3 MREG MTCL2 MTHFR MTMR11 MTSS1 MYCL MYO1E MYOF NAAA NAGA NECTIN1 NFKBIE NHSL1 NIBAN2 NLN NOCT NPC2 NRG1 NRROS OAF P2RX4 P2RX7 PAQR4 PEDS1 PGPEP1 PLA2G15 PLA2G7 PLAGL2 PLCB3 PLD3 PLEKHO1 PLXNB2 PLXND1 PNKD POU2F2 PPP1R26 PPP1R3G PTGIR PTPRO PVR RAB34 RAPH1 RASSF4 RBMS2 RIN1 RIN2 RNH1 RRAS RTN1 RUSC2 S100A10 S1PR3 SAMHD1 SASH1 SCARB1 SCIMP SEPTIN10 SH3TC1 SHROOM1 SIDT2 SIGLEC11 SIGLEC16 SLC25A25 SLC27A1 SLC2A6 SLC35E1 SLC35E4 SLC37A2 SLC39A11 SMCO4 SNX24 SNX33 SOCS1 SOWAHC SPHK1 SPINT1 SPNS1 SRC SRD5A1 STK32B SWAP70 SYN1 SYNGR2 TAGLN TCF4 TDRD6 TGFBI TICAM1 TIMP1 TLR7 TMEM86A TNFRSF10B TNFRSF10D TNS3 TPCN1 TRPM4 TRPV4 TTC7A TTYH3 TXNDC11 UBE2E2 UPK3A UTF1 VCAN XXYLT1 ZFHX3 ZNF385A ZNF503 ZNF697

Column: CAS-116-3066-s010.xlsx-Blood_down-Blood_M_1239
Genes (110): ABCA6 ABCA9 ADAM33 ADAMTS12 ADAMTS5 ADAMTSL3 AGTR1 ANGPTL2 ANGPTL7 ANTXR1 APOD ASPN CCDC3 CCL19 CCL21 CCN2 CCN5 CD109 CDH19 CHRD CHST3 CMKLR2 CNTN4 COL12A1 COL1A2 COL3A1 COL5A2 COL6A3 COL8A1 COMP CTHRC1 CXCL14 CYGB CYP4B1 DCN DPT EBF2 EBF3 EFS FAP FBLN1 FBN1 FGF7 FIBIN FNDC1 FOXP2 FSTL1 GABRE GFRA1 GLT8D2 GPX8 GREM1 IGFBP5 ISLR ITGA11 ITGA2 ITGBL1 ITIH5 KCNE4 LAMA2 LGI4 LRRN4CL LUM MEOX2 MEST MFAP4 MFAP5 MMP2 MMP3 MYOC NCKAP1 NOX4 OLFML1 OLFML3 OSR2 PALLD PAMR1 PCDH18 PDE1A PDGFRA PDZRN3 PDZRN4 PKDCC PLOD2 PRELP PRIMA1 PRRX1 PTPN14 PTPRG RBMS3 ROBO1 SCARA5 SCN7A SERPINE2 SFRP4 SHROOM3 SLC16A9 SLIT2 SNAI2 SOD3 SRPX SRPX2 STC2 TBX3 TMEM200B TMEM54 TTLL7 UBD VEGFC VEGFD

Column: CAS-116-3066-s010.xlsx-Blood_down-Blood_M_1243
Genes (27): ADGRL2 ATP8B1 CACNA2D1 CCDC68 CRISPLD1 EML1 ENAH F3 GNA14 GNAI1 ID4 KIAA1217 KITLG MAGI1 MECOM MPDZ NPNT NPY1R PGAP4 PLA2R1 PLS3 RAI14 RAPGEF5 SORBS2 STC1 TCIM ZNF462

Column: CAS-116-3066-s010.xlsx-Blood_down-Blood_M_1247
Genes (157): AADAC ABCA8 ABI3BP ACADL ADAMTS15 ADAMTS7 ADAMTS9 ADAMTSL1 ADGRD1 ADH1B AHNAK2 AKAP12 AMOTL2 ANGPTL1 AOX1 ARHGAP28 ARSJ ASS1 AXL BICC1 BMPR1B BOC C11orf96 C1R C1S C3 C7 CCL2 CCN1 CD276 CDH11 CDON CFAP69 CFB CFI CGNL1 CHRDL1 CLDN1 CLMP CP CSDC2 CXCL2 CYP3A5 CYP4X1 DDR2 DENND2A DIXDC1 DMD DPYSL3 DSG2 ECM2 EFHD1 EGFR EMP1 EPHA2 ERRFI1 FERMT1 FERMT2 FLRT2 FMOD FRAS1 GEM GGT5 GHR GIPC2 GJA1 GNG12 GPC3 GPC4 GPC6 GPR176 GULP1 GXYLT2 HMCN1 HRH1 HSPA12A IGF1 IGFBP6 KDELR3 KIRREL1 KLK11 KLK7 KRT19 LAMA1 LAMA3 LAMA4 LAMB1 LAMC2 LRIG3 MCAM MET MFAP2 MLXIPL MRGPRF MST1R MUC3A NDN NNMT NR2F1 NTN1 OSMR P4HA2 PCDHB14 PCDHGC3 PDGFRL PDZD2 PLA2G2A PLAT PLSCR4 PMP22 PPIC PRDM6 PTGER3 PTPN21 RARRES1 RARRES2 RASD1 RASSF8 RERG RND1 RND3 SELENOP SEMA5A SERPINB7 SH3D19 SLC25A27 SLC2A10 SLC7A2 SLIT3 SMARCA1 SMOC2 SPRY4 STEAP1 STEAP2 SVEP1 SYBU SYDE1 TANC1 TBX18 TFAP2A TFPI2 THBS2 THSD4 TLCD5 TM4SF1 TMEM98 TRABD2B TSKU TSPAN11 TUSC3 VASN VGLL3 WWC1 YAP1 ZFHX4 ZFPM2 ZNF704

Column: CAS-116-3066-s010.xlsx-Blood_down-Blood_M_484
Genes (556): AADAC ABCA6 ABCA8 ABCA9 ABCC9 ABI3BP ACADL ACTA2 ACTG2 ADAM33 ADAMTS12 ADAMTS15 ADAMTS5 ADAMTS7 ADAMTS9 ADAMTSL1 ADAMTSL3 ADCY5 ADGRD1 ADGRL2 ADGRL4 ADH1B AGTR1 AHNAK2 AKAP12 AKAP6 AKR1B10 AKR1C1 AKR1C2 ALDH1A2 ALDH1A3 ALDH1L1 ALDH7A1 AMOTL2 ANGPTL1 ANGPTL2 ANGPTL7 ANO1 ANTXR1 ANXA8 ANXA8L1 AOX1 APLN APOD AR ARHGAP20 ARHGAP28 ARHGAP44 ARHGEF16 ARHGEF26 ARMC9 ARSJ ASPN ASS1 ATP10B ATP8B1 AXL BCHE BGN BHMT2 BICC1 BMP2 BMP4 BMPR1B BOC C11orf52 C11orf96 C1QTNF5 C1R C1S C3 C7 CACNA1C CACNA2D1 CADPS2 CALB2 CALD1 CCBE1 CCDC3 CCDC68 CCDC80 CCL19 CCL2 CCL20 CCL21 CCN1 CCN2 CCN4 CCN5 CCND1 CD109 CD276 CDH11 CDH19 CDH3 CDO1 CDON CDS1 CEMIP CFAP69 CFAP91 CFB CFI CFL2 CGN CGNL1 CH25H CHL1 CHRD CHRDL1 CHST3 CILP CKMT1A CLDN1 CLEC3B CLMP CMKLR2 CNN1 CNN3 CNTN4 COL12A1 COL14A1 COL1A1 COL1A2 COL3A1 COL4A2 COL4A5 COL4A6 COL5A1 COL5A2 COL6A1 COL6A3 COL8A1 COMP COXFA4L3 CP CPXM2 CPZ CRISPLD1 CRLF2 CRTAC1 CSDC2 CSPG4 CTHRC1 CXADR CXCL14 CXCL17 CXCL2 CXCL3 CYGB CYP3A5 CYP4B1 CYP4X1 DCN DDR2 DENND2A DENND2B DEPP1 DIXDC1 DKK1 DKK3 DMD DNAJC12 DPT DPYSL3 DRC11 DRP2 DSG2 EBF2 EBF3 ECM2 ECRG4 EDIL3 EFEMP1 EFHD1 EFS EGFR ELN EMCN EML1 EMP1 ENAH ENPP1 EPHA2 ERRFI1 ESRP2 ESYT3 EVA1A F3 FAM13C FAP FAT1 FBLIM1 FBLN1 FBLN2 FBN1 FERMT1 FERMT2 FGF18 FGF2 FGF7 FGFR2 FHL5 FIBIN FILIP1L FLRT2 FLRT3 FMOD FN1 FNDC1 FNDC4 FOLH1 FOXC2 FOXP2 FRAS1 FRK FRMD6 FRZB FST FSTL1 GABRE GALNT9 GAREM1 GAS1 GEM GFPT2 GFRA1 GGT5 GHR GIPC2 GJA1 GJA4 GJA5 GLT8D2 GNA14 GNAI1 GNG12 GPC3 GPC4 GPC6 GPD1 GPR161 GPR176 GPX8 GRB7 GREM1 GULP1 GXYLT2 HAND2 HEYL HHIP HHIPL1 HMCN1 HOXD9 HRCT1 HRH1 HSPA12A ID4 IGF1 IGFBP5 IGFBP6 IGSF3 IGSF9 IL13 IL1A IL33 IL4 IL6 INTU ISLR ITGA11 ITGA2 ITGA8 ITGB8 ITGBL1 ITIH5 ITLN1 KANK1 KCNE4 KCNJ8 KCNK15 KCNK2 KCNT2 KCTD14 KDELR3 KIAA1217 KIRREL1 KITLG KLK10 KLK11 KLK7 KRT18 KRT19 KRT7 KRT8 LAMA1 LAMA2 LAMA3 LAMA4 LAMB1 LAMC2 LGI4 LHX6 LIMCH1 LMOD1 LOX LPIN3 LRCH2 LRIG3 LRRC49 LRRC8E LRRN4CL LTBP2 LUM MAGI1 MAGI2 MAL2 MAMDC2 MAOB MARK1 MASP1 MATN2 MCAM MECOM MEDAG MEIS2 MEOX2 MEST MET MFAP2 MFAP4 MFAP5 MGP MLXIPL MMP2 MMP3 MPDZ MRGPRF MSLN MST1R MT1A MT1E MT1M MT1X MT2A MUC16 MUC3A MXRA5 MXRA8 MYH11 MYO5B MYO5C MYOC MYOCD NCKAP1 NDN NEGR1 NEXN NNMT NOX4 NPAS2 NPNT NPR1 NPY1R NR2F1 NTN1 NTRK3 NXPH3 OGN OLFML1 OLFML3 OMD OSMR OSR1 OSR2 P4HA2 PACRG PALLD PAMR1 PAPPA PCDH18 PCDH7 PCDHB14 PCDHGB7 PCDHGC3 PDE1A PDE3A PDGFRA PDGFRL PDLIM4 PDPN PDZD2 PDZRN3 PDZRN4 PEG10 PFKFB1 PFN2 PGAP4 PIEZO2 PIR PKDCC PKNOX2 PLA1A PLA2G2A PLA2G5 PLA2R1 PLAT PLCB4 PLEKHH2 PLOD2 PLS3 PLSCR4 PMP22 POSTN PPFIBP1 PPIC PRDM16 PRDM6 PRELP PRG4 PRIMA1 PRKD1 PROCR PROX1 PRR15 PRR15L PRRX1 PTGER3 PTGIS PTPN14 PTPN21 PTPRG PTPRH PWWP3B RAI14 RAPGEF5 RARRES1 RARRES2 RASD1 RASL12 RASSF8 RBFOX2 RBMS3 RCAN2 REEP1 RERG RGS5 RND1 RND3 RNF150 RNF180 ROBO1 ROR2 RUNX1T1 SCARA3 SCARA5 SCN7A SEC14L6 SELE SELENOP SEMA5A SEMA6D SERPINB7 SERPINE2 SFRP4 SGCD SH3D19 SHROOM3 SLC16A2 SLC16A9 SLC1A1 SLC22A3 SLC25A27 SLC26A9 SLC2A10 SLC38A3 SLC41A2 SLC7A2 SLCO2A1 SLIT2 SLIT3 SMARCA1 SMOC2 SNAI2 SNCAIP SOD3 SORBS1 SORBS2 SPRY4 SRPX SRPX2 SSC5D SSTR1 STAC2 STC1 STC2 STEAP1 STEAP2 SULF1 SUSD5 SVEP1 SYBU SYDE1 TANC1 TBX18 TBX2 TBX3 TCIM TDRD10 TEAD1 TENM3 TFAP2A TFAP2C TFPI2 TGFB2 TGM1 THBS2 THSD4 TJP1 TLCD5 TM4SF1 TMEM150C TMEM200B TMEM47 TMEM54 TMEM98 TNFRSF11B TPD52L1 TRABD2B TRIM2 TSKU TSPAN11 TSPAN6 TSPAN8 TTC23 TTLL7 TUB TUSC1 TUSC3 UBD UNC13B UPK1B VASN VEGFC VEGFD VGLL3 WASF3 WFDC2 WT1 WWC1 YAP1 ZBTB7C ZFHX4 ZFPM2 ZNF462 ZNF704

Column: CAS-116-3066-s010.xlsx-Blood_down-Blood_M_486
Genes (261): A2M ADAMTS1 ADAMTS4 ADCY6 ADGRF5 ADIPOQ ADIRF ADRA2C AFAP1L1 AIF1L AMOTL1 ANGPTL4 ANKRD29 APOLD1 AQP7 ARHGEF10 ARHGEF15 ARHGEF25 ASAP3 ATP1B1 BCAR1 BCAR3 BCL6B BDKRB2 BMERB1 BMPER BTNL9 C1QTNF1 C1orf115 CABLES1 CARD10 CASKIN2 CAV1 CAV2 CAVIN1 CCDC8 CCL14 CCM2L CD300LG CD34 CDC42EP5 CDH5 CEP170B CHST1 CIDEA CIDEC CKB CLDN11 CLEC14A CLEC4M CLIC6 CLSTN2 CNKSR3 CNOT12 COL15A1 COL16A1 COL4A1 COXFA4L2 CRHBP CSF3 CSRP2 CX3CL1 CXCL12 CYP26B1 DAB2IP DACT3 DAG1 DIPK2B DLL4 DNALI1 DNASE1L3 DOCK1 DOCK6 DST ECM1 ECSCR EDN1 EDNRA EFNB2 EHD2 ELFN1 EMP2 EPAS1 EPHA3 ERBB3 F10 FABP4 FAM107A FAM110D FAM124A FAM167B FAT3 FAT4 FBLN5 FBXL7 FBXO17 FCN2 FCN3 FGD5 FKBP10 FMO2 FZD4 GALNT15 GALNT18 GATA6 GLI3 GNA11 GPIHBP1 GPR4 GPRC5A GPRC5C GPX3 GSDME GTF2IRD1 GUCY1A2 GYG2 HES1 HIF3A HNF1B HOXD8 HSPA12B HSPG2 ID1 IGFBP4 IL17RD INMT IRF6 JAM2 JCAD KDR KLF15 KLHL29 LARP6 LCN6 LDB2 LHFPL6 LIFR LRRC32 MALL MDFI MEIS3 MID1 MINDY4 MLPH MMP15 MMRN2 MOCS1 MSX1 MTSS2 MTUS1 NACAD NBL1 NES NFATC4 NFIB NHERF2 NOSTRIN NOVA2 NPR3 NQO1 NR2F2 NUPR1 NXN NYNRIN OBSL1 OIT3 P3H2 PALD1 PALM PALMD PARD3B PARVA PCDH17 PCGF2 PCOLCE PHLDA3 PHLDB1 PLCXD3 PLEKHA4 PLEKHA6 PLIN1 PLPP1 PLXNA4 PLXNB1 PODN PODXL PREX2 PRICKLE2 PRODH PRRX2 PRXL2A PTPRB PTPRS PXDC1 PXDN RAMP2 RAMP3 RASAL2 RASEF RASIP1 RASSF9 RBP1 RBPMS RGS11 RHBDF1 RHOD RHOJ ROBO4 ROR1 RSPO3 RTL8B S100A13 S100A16 SAMD4A SEMA3F SERPINE1 SERPINF1 SFRP1 SH3BP4 SHANK3 SHC2 SHE SIX2 SLC19A3 SMAD6 SMO SMOC1 SNCG SNX7 SOX17 SOX18 SOX7 SPARCL1 SPSB1 SPTLC3 SRCIN1 STXBP6 TCF21 TEAD2 TEAD4 TIE1 TIMP3 TINAGL1 TMEM100 TNC TNS2 TRARG1 TRIP10 TSPAN12 TTC28 TWIST1 USHBP1 VIT VSTM4 VWA1 WSCD1 WTIP WWTR1 ZNF423 ZNF521 ZNRF3

Column: CAS-116-3066-s010.xlsx-Blood_down-Blood_M_7
Genes (1841): A1CF A2M A2ML1 AADAC AADAT ABCA6 ABCA8 ABCA9 ABCC8 ABCC9 ABCG5 ABI3BP ABLIM2 ABRA ACADL ACMSD ACSM2A ACSM2B ACSM5 ACTA1 ACTA2 ACTC1 ACTG2 ACTN2 ACTN3 ADAM33 ADAMTS1 ADAMTS12 ADAMTS15 ADAMTS4 ADAMTS5 ADAMTS7 ADAMTS9 ADAMTSL1 ADAMTSL3 ADCY1 ADCY2 ADCY5 ADCY6 ADCYAP1R1 ADGRD1 ADGRF5 ADGRL2 ADGRL3 ADGRL4 ADGRV1 ADH1A ADH1B ADH1C ADH4 ADH6 ADIPOQ ADIRF ADPRHL1 ADRA2C ADSS1 AFAP1L1 AFM AGR2 AGT AGTR1 AGXT AHNAK2 AHSG AIF1L AKAP12 AKAP6 AKR1B10 AKR1C1 AKR1C2 AKR1C4 AKR1D1 AKR7A3 ALB ALDH1A2 ALDH1A3 ALDH1L1 ALDH3A1 ALDH3B2 ALDH7A1 ALDH8A1 ALDOB ALPK2 ALPK3 AMBP AMER2 AMOTL1 AMOTL2 AMPD1 AMY2A ANGPTL1 ANGPTL2 ANGPTL3 ANGPTL4 ANGPTL7 ANGPTL8 ANK2 ANKRD1 ANKRD2 ANKRD29 ANO1 ANO3 ANTXR1 ANXA8 ANXA8L1 AOX1 APBA1 APC2 APCS APLN APLP1 APOA1 APOA2 APOA4 APOA5 APOB APOBEC2 APOC1 APOC2 APOC3 APOC4 APOD APOF APOH APOLD1 APOM AQP4 AQP5 AQP7 AR ARFGEF3 ARHGAP20 ARHGAP28 ARHGAP44 ARHGDIG ARHGEF10 ARHGEF15 ARHGEF16 ARHGEF25 ARHGEF26 ARMC9 ARNT2 ARPP21 ARSJ ARSL ART3 ASAP3 ASB12 ASB5 ASPA ASPDH ASPG ASPHD1 ASPN ASPNAT ASS1 ASTN1 ATCAY ATP10B ATP1A2 ATP1B1 ATP2A1 ATP2B2 ATP2B3 ATP4A ATP4B ATP8B1 ATRNL1 AXL AZGP1 B4GALNT1 BAAT BARX2 BCAN BCAR1 BCAR3 BCAS1 BCHE BCL6B BDKRB2 BEND6 BGN BHMT BHMT2 BICC1 BMERB1 BMP10 BMP2 BMP4 BMP7 BMPER BMPR1B BOC BPIFB1 BPIFB2 BSN BTNL9 C10orf71 C11orf52 C11orf96 C14orf180 C16orf89 C1QTNF1 C1QTNF5 C1R C1S C1orf115 C2orf72 C3 C4BPB C6 C6orf132 C7 C8A C8B C9 CA10 CA3 CABLES1 CABP1 CACNA1B CACNA1C CACNA1S CACNA2D1 CACNG1 CACNG3 CACNG4 CACNG7 CADM2 CADM3 CADPS CADPS2 CALB2 CALD1 CALML3 CALML5 CALN1 CAMK2A CAMK2B CAMKV CAP2 CARD10 CASKIN1 CASKIN2 CASP14 CASQ1 CASQ2 CAV1 CAV2 CAVIN1 CAVIN4 CBLC CBLN1 CCBE1 CCDC3 CCDC68 CCDC8 CCDC80 CCK CCL14 CCL16 CCL19 CCL2 CCL20 CCL21 CCM2L CCN1 CCN2 CCN4 CCN5 CCND1 CD109 CD276 CD300LG CD34 CDC42EP5 CDH11 CDH13 CDH15 CDH17 CDH19 CDH3 CDH5 CDK5R2 CDO1 CDON CDS1 CDSN CEACAM5 CEACAM7 CEL CELA2A CELA2B CELA3A CELA3B CELF3 CELF4 CELF5 CEMIP CEND1 CEP170B CERS1 CES3 CFAP157 CFAP263 CFAP43 CFAP61 CFAP69 CFAP91 CFB CFHR1 CFHR2 CFI CFL2 CFTR CGN CGNL1 CH25H CHD5 CHGB CHL1 CHN1 CHP2 CHRD CHRDL1 CHRNA1 CHRND CHST1 CHST3 CHST6 CIDEA CIDEC CILP CIMAP3 CIMIP2B CKB CKM CKMT1A CKMT1B CKMT2 CLCA1 CLCA2 CLCA4 CLDN1 CLDN11 CLDN18 CLDN3 CLDN4 CLDN7 CLEC14A CLEC3B CLEC4M CLIC5 CLIC6 CLMP CLPS CLSTN2 CMKLR2 CMYA5 CNDP1 CNFN CNKSR3 CNN1 CNN3 CNOT12 CNTFR CNTN1 CNTN2 CNTN4 CNTNAP4 COBL COL12A1 COL14A1 COL15A1 COL16A1 COL1A1 COL1A2 COL3A1 COL4A1 COL4A2 COL4A5 COL4A6 COL5A1 COL5A2 COL6A1 COL6A3 COL8A1 COMP COQ8A CORO6 COX6A2 COX7A1 COXFA4L2 COXFA4L3 CP CPA1 CPA2 CPB1 CPB2 CPE CPLX1 CPLX2 CPN2 CPNE6 CPS1 CPXM2 CPZ CRCT1 CREB3L3 CRHBP CRISPLD1 CRLF2 CRMP1 CRNN CRP CRTAC1 CRYAB CSDC2 CSF3 CSPG4 CSPG5 CSRNP3 CSRP2 CSRP3 CST6 CTHRC1 CTNNA2 CTNNA3 CTNND2 CTRB1 CTRB2 CTRC CTXN1 CX3CL1 CXADR CXCL12 CXCL14 CXCL17 CXCL2 CXCL3 CYB5A CYGB CYP11A1 CYP11B1 CYP17A1 CYP1A2 CYP21A2 CYP26B1 CYP2A6 CYP2B6 CYP2C18 CYP2C8 CYP2C9 CYP2E1 CYP3A4 CYP3A5 CYP46A1 CYP4A11 CYP4A22 CYP4B1 CYP4F11 CYP4X1 CYP8B1 CYSRT1 DAB2IP DACT3 DAG1 DAO DAW1 DCD DCLK1 DCN DDAH1 DDIT4L DDN DDR2 DEFA5 DENND2A DENND2B DEPP1 DES DHRS2 DIO1 DIO2 DIPK2B DIRAS2 DIXDC1 DKK1 DKK3 DLG2 DLGAP1 DLK1 DLL4 DMBT1 DMD DMGDH DMKN DNAH3 DNAJC12 DNALI1 DNASE1L3 DNER DOCK1 DOCK6 DOK5 DPP10 DPP6 DPT DPYS DPYSL3 DPYSL5 DRC11 DRC3 DRP2 DSC1 DSC3 DSG1 DSG2 DSG3 DSP DST DTNA DUOX1 DUOX2 DUOXA1 DUSP26 DYNC1I1 DZIP1 EBF2 EBF3 ECM1 ECM2 ECRG4 ECSCR EDIL3 EDN1 EDNRA EEF1A2 EFEMP1 EFHD1 EFNB2 EFNB3 EFS EGFLAM EGFR EHD2 EHF ELAVL3 ELAVL4 ELFN1 ELMOD1 ELN ELOVL2 EMCN EML1 EMP1 EMP2 ENAH ENPP1 ENTREP1 EPAS1 EPB41L1 EPHA2 EPHA3 EPN3 EPO ERBB3 ERBB4 ERRFI1 ESRP1 ESRP2 ESYT3 ETNPPL ETV1 EVA1A EXTL1 EYA4 F10 F2 F3 F7 F9 FABP1 FABP3 FABP4 FABP7 FAIM2 FAM107A FAM110D FAM124A FAM13C FAM167B FAM171B FAP FAT1 FAT3 FAT4 FBLIM1 FBLN1 FBLN2 FBLN5 FBN1 FBP2 FBXL7 FBXO17 FBXO40 FCN2 FCN3 FERMT1 FERMT2 FGA FGB FGD5 FGF1 FGF12 FGF14 FGF18 FGF2 FGF7 FGFBP1 FGFR2 FGFR3 FGG FGL1 FHL1 FHL5 FHOD3 FIBIN FILIP1 FILIP1L FITM1 FKBP10 FLG FLG2 FLNC FLRT2 FLRT3 FMN2 FMO2 FMO3 FMOD FN1 FNDC1 FNDC4 FNDC5 FOLH1 FOLR1 FOXA3 FOXC2 FOXE1 FOXJ1 FOXP2 FRAS1 FRK FRMD6 FRRS1L FRZB FSD2 FST FSTL1 FTCD FUT3 FUT6 FUT9 FXYD3 FZD4 G6PC1 GABBR2 GABRA1 GABRA2 GABRB2 GABRB3 GABRD GABRE GABRG2 GABRP GAD2 GALNT15 GALNT16 GALNT17 GALNT18 GALNT9 GAP43 GAREM1 GAS1 GATA4 GATA6 GATM GC GCNT3 GDA GDF1 GEM GFAP GFPT2 GFRA1 GGT5 GGT6 GHR GIPC2 GJA1 GJA4 GJA5 GJB1 GJB2 GJB3 GKN1 GKN2 GLI3 GLOD5 GLRB GLT8D2 GLYAT GLYATL1 GNA11 GNA14 GNAI1 GNG12 GNG3 GOLT1A GP2 GPC1 GPC3 GPC4 GPC6 GPD1 GPIHBP1 GPM6A GPM6B GPR158 GPR161 GPR176 GPR37 GPR37L1 GPR4 GPRC5A GPRC5B GPRC5C GPX2 GPX3 GPX8 GRB14 GRB7 GREM1 GRHL2 GRHL3 GRIA1 GRIA2 GRIA3 GRIA4 GRIK2 GRIN1 GRIN2A GRIN2B GRIP2 GRM3 GRM4 GSDME GSTA1 GSTA2 GSTA4 GSTM3 GTF2IRD1 GUCY1A2 GULP1 GXYLT2 GYG2 GYS2 HABP2 HAMP HAND2 HAO1 HAO2 HAPLN2 HEPACAM HEPN1 HES1 HEY2 HEYL HGD HGFAC HHATL HHIP HHIPL1 HIF3A HJV HMCN1 HMCN2 HMGCS2 HNF1B HNF4A HOGA1 HOXC10 HOXC6 HOXD8 HOXD9 HPCA HPD HPR HPX HRC HRCT1 HRG HRH1 HRH3 HS6ST3 HSD11B1 HSD17B2 HSD17B6 HSD3B2 HSPA12A HSPA12B HSPB2 HSPB3 HSPB6 HSPB7 HSPB8 HSPG2 HYDIN ID1 ID4 IDI2 IGF1 IGF2 IGFBP1 IGFBP4 IGFBP5 IGFBP6 IGFN1 IGSF23 IGSF3 IGSF9 IL13 IL17D IL17RD IL1A IL33 IL4 IL6 INA INHA INHBC INMT INPP5J INS INSYN1 INTU IP6K3 IQANK1 IQCJ-SCHIP1 IRF6 IRX3 ISLR ITGA11 ITGA2 ITGA8 ITGB6 ITGB8 ITGBL1 ITIH1 ITIH2 ITIH3 ITIH5 ITLN1 IVL IYD JAM2 JCAD JPH1 JPH2 JPH3 JPH4 JSRP1 KALRN KANK1 KBTBD12 KCNAB1 KCNC1 KCNE4 KCNIP3 KCNJ10 KCNJ11 KCNJ12 KCNJ16 KCNJ3 KCNJ8 KCNJ9 KCNK1 KCNK15 KCNK2 KCNK3 KCNQ2 KCNS3 KCNT2 KCTD14 KDELR3 KDR KIAA1217 KIAA1549L KIF1A KIF5A KIRREL1 KITLG KLF15 KLHL29 KLHL30 KLHL31 KLHL38 KLHL40 KLHL41 KLK10 KLK11 KLK13 KLK2 KLK3 KLK5 KLK7 KNG1 KPLCE KPRP KRT10 KRT13 KRT14 KRT15 KRT16 KRT17 KRT18 KRT19 KRT2 KRT20 KRT4 KRT5 KRT6A KRT6B KRT6C KRT7 KRT77 KRT78 KRT8 KRT80 KRTDAP L1CAM LAD1 LAMA1 LAMA2 LAMA3 LAMA4 LAMB1 LAMC2 LARP6 LBP LCE2B LCN6 LDB2 LDB3 LGALS4 LGALS7B LGI1 LGI3 LGI4 LHFPL6 LHX6 LIFR LIMCH1 LINGO1 LINGO4 LIPF LIPG LMCD1 LMO3 LMOD1 LMOD2 LMOD3 LONRF2 LOX LPAR1 LPIN3 LRATD1 LRCH2 LRIG3 LRP2 LRP4 LRRC32 LRRC49 LRRC8E LRRN4CL LSAMP LTBP2 LUM LY6D LY6H MAB21L4 MAG MAGI1 MAGI2 MAL2 MALL MAMDC2 MAOB MAP1B MAP2 MAP6 MAPK15 MAPK4 MAPK8IP1 MAPK8IP2 MAPT MARK1 MASP1 MASP2 MAT1A MATN2 MB MCAM MDFI MECOM MEDAG MEIS2 MEIS3 MEOX2 MEP1A MEST MET MFAP2 MFAP4 MFAP5 MGAT5B MGP MID1 MINDY4 MLF1 MLIP MLPH MLXIPL MMP15 MMP2 MMP3 MMRN2 MN1 MOBP MOCOS MOCS1 MOG MOGAT2 MPDZ MPPED1 MRGPRF MSLN MSMB MST1R MSX1 MT1A MT1E MT1F MT1G MT1H MT1M MT1X MT2A MT3 MTSS2 MTUS1 MUC1 MUC12 MUC13 MUC15 MUC16 MUC2 MUC21 MUC3A MUC4 MUC5AC MUC5B MUC6 MUC7 MXRA5 MXRA8 MYBPC1 MYBPC2 MYF6 MYH1 MYH11 MYH14 MYH2 MYH6 MYH7 MYH7B MYL1 MYL11 MYL2 MYL3 MYL7 MYLK2 MYO18B MYO5B MYO5C MYOC MYOCD MYOM1 MYOM3 MYORG MYOT MYOZ1 MYOZ2 MYOZ3 MYPN MYT1L NACAD NALCN NAPSA NBL1 NCAM2 NCAN NCCRP1 NCKAP1 NDN NDRG2 NDRG4 NEB NECTIN4 NEFM NEGR1 NES NEXN NFASC NFATC4 NFIB NGEF NHERF2 NKAIN2 NKAIN3 NKX2-1 NMRK2 NNMT NOS1 NOSTRIN NOVA1 NOVA2 NOX4 NPAS2 NPNT NPPA NPPB NPR1 NPR3 NPTX1 NPY1R NQO1 NR0B2 NR1H4 NR1I2 NR1I3 NR2F1 NR2F2 NRAP NRCAM NRSN1 NRXN1 NTM NTN1 NTRK2 NTRK3 NUPR1 NXN NXPH3 NYNRIN OBSL1 OGDHL OGN OIT3 OLFM1 OLFML1 OLFML3 OMD ONECUT2 OPALIN OPCML ORM1 ORM2 OSMR OSR1 OSR2 OTC P3H2 P4HA2 PACRG PACSIN1 PACSIN3 PADI1 PAH PAK3 PALD1 PALLD PALM PALM3 PALMD PAMR1 PAPPA PARD3B PARVA PAX9 PCDH10 PCDH17 PCDH18 PCDH7 PCDHB14 PCDHGB7 PCDHGC3 PCGF2 PCK1 PCLO PCOLCE PCP4 PCSK2 PDE10A PDE1A PDE1C PDE3A PDE4DIP PDGFRA PDGFRL PDLIM3 PDLIM4 PDPN PDZD2 PDZK1 PDZRN3 PDZRN4 PEBP4 PEG10 PEG3 PENK PERM1 PERP PEX5L PFKFB1 PFKM PFN2 PGA3 PGA4 PGA5 PGAM2 PGAP4 PGC PHGR1 PHKA1 PHLDA3 PHLDB1 PHYHIP PHYHIPL PIEZO2 PIGR PIP PIPOX PIR PITX1 PKDCC PKNOX2 PKP1 PKP3 PLA1A PLA2G1B PLA2G2A PLA2G4E PLA2G4F PLA2G5 PLA2R1 PLAT PLCB4 PLCD3 PLCD4 PLCXD3 PLEKHA4 PLEKHA6 PLEKHH1 PLEKHH2 PLEKHS1 PLG PLIN1 PLN PLOD2 PLP1 PLPP1 PLPP2 PLPPR4 PLS3 PLSCR4 PLXNA4 PLXNB1 PMP2 PMP22 PNLIP PNLIPRP1 PNLIPRP2 PNMA2 PNMA8A PODN PODXL POF1B PON1 PON3 POPDC1 POPDC2 POPDC3 POSTN POU2F3 POU3F3 PPDPFL PPFIBP1 PPIC PPP1R14C PPP1R1A PPP1R1B PPP1R27 PPP1R3A PPP1R3C PPP2R2C PPP2R3A PRAP1 PRDM16 PRDM6 PRELP PREX2 PRG4 PRICKLE2 PRIMA1 PRKAA2 PRKD1 PRKG1 PRKN PROCR PRODH PROM2 PROX1 PRR15 PRR15L PRRX1 PRRX2 PRSS1 PRSS2 PRSS22 PRSS3 PRSS8 PRXL2A PSAPL1 PSCA PSD2 PSD3 PTGER3 PTGES3L PTGIS PTGR1 PTN PTPN14 PTPN21 PTPN3 PTPN5 PTPRB PTPRD PTPRG PTPRH PTPRS PTPRT PTPRU PTPRZ1 PWWP3B PXDC1 PXDN PYGM RAB17 RAB25 RAB3C RAI14 RAMP2 RAMP3 RAPGEF4 RAPGEF5 RAPSN RARB RARRES1 RARRES2 RASAL2 RASD1 RASD2 RASEF RASIP1 RASL10B RASL12 RASSF8 RASSF9 RBFOX1 RBFOX2 RBM20 RBM24 RBMS3 RBP1 RBP4 RBP5 RBPJL RBPMS RCAN2 REEP1 REEP2 REG1A REG1B REG3A REG3G RERG RGN RGS11 RGS4 RGS5 RGS8 RHBDF1 RHCG RHOD RHOJ RHOV RIDA RIMS1 RIMS2 RIMS4 RND1 RND2 RND3 RNF150 RNF180 ROBO1 ROBO4 ROR1 ROR2 RPL3L RRAD RSPH1 RSPO3 RTL8B RUNX1T1 RXRG RYR1 RYR2 S100A1 S100A13 S100A14 S100A16 S100A2 S100A7 SAA1 SAA2 SAA4 SACK1E SALL1 SAMD4A SBSN SCARA3 SCARA5 SCEL SCG2 SCG3 SCG5 SCGB1A1 SCGB2A2 SCGB3A1 SCGB3A2 SCN2A SCN3B SCN4A SCN4B SCN7A SCNN1B SCRT1 SDR16C5 SEC14L6 SELE SELENOP SEMA3F SEMA5A SEMA6D SEPTIN3 SERPINA10 SERPINA11 SERPINA12 SERPINA3 SERPINA5 SERPINA6 SERPINB13 SERPINB3 SERPINB5 SERPINB7 SERPINC1 SERPIND1 SERPINE1 SERPINE2 SERPINF1 SERPINF2 SEZ6L2 SFRP1 SFRP4 SFTPA1 SFTPA2 SFTPB SFTPC SGCA SGCB SGCD SGCE SGCG SH3BGR SH3BP4 SH3D19 SH3GL2 SH3GL3 SH3RF2 SHANK2 SHANK3 SHC2 SHC3 SHE SHROOM3 SIX1 SIX2 SIX4 SLC10A1 SLC12A5 SLC13A5 SLC16A2 SLC16A9 SLC17A7 SLC19A3 SLC1A1 SLC1A2 SLC22A3 SLC24A2 SLC25A27 SLC25A34 SLC25A4 SLC25A47 SLC26A3 SLC26A4 SLC26A7 SLC26A9 SLC2A10 SLC2A2 SLC34A2 SLC35F1 SLC38A3 SLC38A4 SLC39A5 SLC41A2 SLC44A4 SLC4A3 SLC5A1 SLC6A1 SLC6A17 SLC7A14 SLC7A2 SLC8A2 SLCO1A2 SLCO2A1 SLIT2 SLIT3 SLITRK2 SLN SLURP1 SMAD6 SMARCA1 SMCO1 SMO SMOC1 SMOC2 SMPX SMTNL2 SMYD1 SNAI2 SNAP25 SNAP91 SNCAIP SNCB SNCG SNX7 SOBP SOD3 SORBS1 SORBS2 SORCS1 SOWAHA SOX10 SOX17 SOX18 SOX2 SOX7 SOX9 SPARCL1 SPATA18 SPDEF SPHKAP SPINK1 SPINK5 SPMIP6 SPOCK1 SPOCK3 SPRR1A SPRR1B SPRR2A SPRR2D SPRR2E SPRR3 SPRY4 SPSB1 SPTLC3 SRCIN1 SRL SRPK3 SRPX SRPX2 SRRM3 SRRM4 SSC5D SST SSTR1 ST18 ST8SIA3 STAC2 STAC3 STAR STC1 STC2 STEAP1 STEAP2 STMN2 STMN4 STUM STXBP5L STXBP6 SUGCT SULF1 SULT2A1 SULT2B1 SULT4A1 SUSD5 SV2B SV2C SVEP1 SVOP SYBU SYCN SYDE1 SYNDIG1L SYNM SYNPO SYNPO2 SYNPO2L SYNPR SYPL2 SYT1 SYT12 SYT13 SYT4 SYT5 SYT7 SYT8 TACC2 TAFA5 TAGLN3 TANC1 TAT TBX1 TBX15 TBX18 TBX2 TBX3 TBX5 TCAP TCEAL2 TCEAL5 TCEAL7 TCF21 TCIM TDO2 TDRD10 TEAD1 TEAD2 TEAD4 TECRL TEKT2 TENM2 TENM3 TENT5B TF TFAP2A TFAP2C TFPI2 TG TGFB2 TGM1 THBS2 THRSP THSD4 THY1 TIE1 TIMP3 TINAGL1 TJP1 TLCD5 TM4SF1 TM4SF4 TMEM100 TMEM125 TMEM130 TMEM132A TMEM132B TMEM145 TMEM150C TMEM151A TMEM151B TMEM178A TMEM178B TMEM200B TMEM233 TMEM38A TMEM47 TMEM52 TMEM54 TMEM59L TMEM98 TMOD4 TMPRSS11B TMPRSS11E TMPRSS2 TMPRSS4 TNC TNFRSF11B TNFRSF19 TNNC1 TNNC2 TNNI1 TNNI2 TNNI3 TNNT1 TNNT2 TNNT3 TNR TNS2 TNS4 TOM1L1 TP63 TPD52L1 TPM1 TPO TRABD2B TRARG1 TRDN TRIL TRIM2 TRIM29 TRIM54 TRIM55 TRIM63 TRIM72 TRIP10 TRPM3 TSKU TSPAN1 TSPAN11 TSPAN12 TSPAN6 TSPAN8 TTBK1 TTC23 TTC28 TTC36 TTLL10 TTLL7 TTN TTR TTYH1 TUB TUBB2B TUBB4A TUSC1 TUSC3 TWIST1 TXLNB UBD UBE2QL1 UCHL1 UCP3 UGT2B10 UGT2B15 UGT2B4 UGT2B7 UNC13A UNC13B UNC13C UNC45B UNC80 UPK1B UROC1 USHBP1 USP13 USP2 USP54 VASN VAT1L VEGFC VEGFD VGLL3 VIT VSNL1 VSTM2L VSTM4 VTN VWA1 WASF3 WFDC2 WFDC5 WIF1 WIPF3 WNK2 WNT9A WSCD1 WT1 WTIP WWC1 WWTR1 XIRP1 XIRP2 YAP1 ZBTB7C ZFHX4 ZFPM2 ZG16 ZG16B ZIC1 ZIC2 ZIC4 ZNF423 ZNF462 ZNF521 ZNF704 ZNF750 ZNRF3

Column: CAS-116-3066-s010.xlsx-Blood_down-Blood_M_898
Genes (23): ACACB ANKRD23 ASB2 ASIC1 CALML6 CAND2 CD248 ENO3 FAM78B LRRC20 MAMSTR MAPK12 MMP28 OBSCN P2RX6 PHKG1 PLPP7 PROB1 RGS9BP SEMA6C SNTA1 SPEG TPM2

Column: CAS-116-3066-s010.xlsx-Blood_down-Blood_M_971
Genes (152): ABCA6 ABCA9 ACTA2 ADAM33 ADAMTS12 ADAMTS5 ADAMTSL3 ADCY5 AGTR1 ANGPTL2 ANGPTL7 ANTXR1 APOD ASPN CACNA1C CCBE1 CCDC3 CCL19 CCL21 CCN2 CCN4 CCN5 CD109 CDH19 CEMIP CHRD CHST3 CILP CMKLR2 CNN1 CNTN4 COL12A1 COL14A1 COL1A1 COL1A2 COL3A1 COL4A2 COL5A1 COL5A2 COL6A1 COL6A3 COL8A1 COMP CPZ CSPG4 CTHRC1 CXCL14 CYGB CYP4B1 DCN DKK1 DPT DRP2 EBF2 EBF3 ECRG4 EFS FAP FBLN1 FBLN2 FBN1 FGF2 FGF7 FIBIN FN1 FNDC1 FOXP2 FRMD6 FSTL1 GABRE GAS1 GFRA1 GLT8D2 GPX8 GREM1 HAND2 HEYL IGFBP5 ISLR ITGA11 ITGA2 ITGBL1 ITIH5 KCNE4 LAMA2 LGI4 LMOD1 LOX LRRN4CL LUM MAMDC2 MEOX2 MEST MFAP4 MFAP5 MMP2 MMP3 MXRA5 MXRA8 MYH11 MYOC NCKAP1 NOX4 OLFML1 OLFML3 OSR2 PALLD PAMR1 PCDH18 PCDH7 PDE1A PDGFRA PDZRN3 PDZRN4 PKDCC PLOD2 PRELP PRIMA1 PRRX1 PTPN14 PTPRG RASL12 RBMS3 RGS5 ROBO1 SCARA5 SCN7A SERPINE2 SFRP4 SHROOM3 SLC16A2 SLC16A9 SLC22A3 SLIT2 SNAI2 SOD3 SORBS1 SRPX SRPX2 SSC5D STAC2 STC2 TBX2 TBX3 TMEM200B TMEM47 TMEM54 TNFRSF11B TTLL7 UBD VEGFC VEGFD

Column: CAS-116-3066-s010.xlsx-Blood_down-Blood_M_974
Genes (44): ADGRL2 ANO1 AR ATP8B1 CACNA2D1 CALD1 CCDC68 CRISPLD1 DRC11 EML1 ENAH F3 GAREM1 GNA14 GNAI1 ID4 KIAA1217 KITLG LPIN3 LRRC49 MAGI1 MAGI2 MAOB MATN2 MECOM MPDZ NEXN NPNT NPY1R PDE3A PFN2 PGAP4 PLA2R1 PLS3 RAI14 RAPGEF5 RBFOX2 SORBS2 STC1 TCIM TRIM2 UNC13B WASF3 ZNF462
